Paper: PMC8156875
Source: Rummagene, which extracts columns of genes from supplementary tables. Genes are given as human symbols even where the study used another organism, and not in the table's order.

Column: biology-10-00439.nxml--Colocalized_Gene_Info
Genes (10): DPP6 GK5 GLYATL3 IL1RAPL2 KCNN2 LRIT3 MYO3B PLD5 RUNDC3B SCAPER
